Paper: PMC9112558
Source: Rummagene, which extracts columns of genes from supplementary tables. Genes are given as human symbols even where the study used another organism, and not in the table's order.

Column: 12859_2022_4719_MOESM1_ESM.xlsx-Table_S4-Table_S4_Online_databases_predicted_50_target_genes_of_these_four_miRNAs
Caption: obtaining differential genes, we finally obtained 4362 differently expressed mRNAs, among which 2206 and 2**1**  Additional file 1. Table S1. The differently expressed mRNAs of STAD in TCGA. Table S2. The differently expressed miRNAs of STAD in TCGA. Table S3. The results of univariate COX regression. Table S4. Online databases predicted 50 target genes of these four miRNAs. Table S5. The results of GO analysis and KEGG analysis of ultimate target genes
Genes (50): ADAT2, AFF3, ANLN, C1QTNF8, CALD1, DKK1, DLC1, DUSP1, EMP1, FOXG1, FOXP2, FRMD5, FSCN1, GFRA1, GGH, GPM6A, HOMER2, HOXC11, ID4, LHX5, LRFN5, MAGEH1, MTTP, MYEF2, NLGN1, NOVA1, NR4A3, NRXN3, ONECUT2, OTP, P2RY1, P4HA1, POU3F2, PPM1L, PRICKLE2, PROX1, PRR7, RAB3IP, RASGEF1A, RERG, RGMB, SATB1, SERPINB10, SLC39A10, SULF1, THBS2, THSD4, URB2, ZIC1, ZNF485
